Gene lists read by software from the paper's tables and supplementary files (Rummagene). Names were converted to human gene symbols, whatever the organism studied; row order is not kept.

Genes (42): HBD ZNF648 KRT10 BPGM CLC CHGA TXN BLVRB CA2 AK1 CA1 KRT1 HP AMY2A UBC GDI2 THBS1 KRT72 KRT14 HBB MPO TF EIF5A2 HBA2 HBA1 PRDX6 FGB UBE2V1 PF4 NONO NPC2 CRP PRDX1 KRT2 IGL HBG1 KRT9 CAT CFL1 DEFA1 ALB MMP3
Column: jir-14-6993.nxml--Protein_Name
Caption: were 62 DEPs in the NRs group including 41 up-regulated and 21 down-regulated proteins (**Table 2**)  Differentially Expressed Proteins in Non-Responders Compared Between 0 Week and 14 Weeks’ TreatmentZNF648HBBHBG1HEL-S-282CLCHBDCA1HBA1HBA2BPGMKRT72EIF5A2PRDX6AK1BLVRBKRT14KRT1DKFZp686G11190AMY2AKRT10UBCCATGDI2KRT9DKFZp686M08189FGBUBE2VCFL1TXNKRT2PRDX1THBS1MMP3MPONPC2DEFA1CRPV3-3V2-14ALBHPIGHEF5-20CHGAIGL@PF4TFNONO

Paper: PMC8694403
